Paper: PMC10081996
Gene lists read by software from the paper's tables and supplementary files (Rummagene). Names were converted to human gene symbols, whatever the organism studied; row order is not kept.

Column: 41598_2023_Article_32677.nxml--Genes
Caption: (QIAGEN, Hilden, Germany), according to the manufacturer’s protocol. The primer sequences listed in Table **4**  List of primers used for the relative level of gene expression for pre-implantation developmental competence in SCNT blastocysts, cytoplasm maturation, and functional GJC in IVM oocytesβ-actinCX43SOX2OCT4BCL2BAXCaspase 3GDF9BMP15
Genes (7): BMP15, BAX, SOX2, GDF9, BCL2, POU5F1, GJA1
